Paper: PMC6209399
Gene lists read by software from the paper's tables and supplementary files (Rummagene). Names were converted to human gene symbols, whatever the organism studied; row order is not kept.

Column: AN20758251-10-3-092.nxml--Gene
Caption: **Table**  List of the proteins coprecipitated with PON2SNU13HNRNPDFKBP3PTRFDHX15PSME3DEKDR1S100A11S100A6SEC61GPTD004SARNPSRSF1SRSF3STK10STK24SARSSNRPFCWC15STMN1TOR1AIP1TCEAL4TUBA1CPTPN1YARSUBXN1UBXN4HDLBP
Genes (29): AHNAK, ATP5PO, CACYBP, DNAJB1, EIF3A, EIF3J, EIF4B, EIF5, ERP29, FAM50A, FEN1, HNRNPA1, HSPA1A, KRT2, MANF, METAP1, MTREX, NELFE, PA2G4, PARP1, PON2, RPL9, RPS10, RPS15, RPS19, RPS5, TCEA1, TIMM8A, TMPO

Column: AN20758251-10-3-092.nxml--Gene_1
Genes (30): CDC37, CWC27, DTD1, EIF2S2, EIF3G, EXOSC2, FARSA, GTF2F2, HDGF, HYPK, IMPDH2, MAGOHB, MRPS11, NARS1, NSUN2, PABPC1, PAWR, PBDC1, PDIA3, PTBP1, PYM1, RPL11, RPL30, RPS16, RPS17, RPS20, RPS7, SNRPB, TARS1, TIMM8B

Column: AN20758251-10-3-092.nxml--Gene_2
Genes (29): ADD3, AIDA, CCDC124, COL12A1, CSTB, CTNNBL1, DCD, DNAH10, DNAJC17, DNAJC19, EEF1B2, GAPDHS, GTF2F1, H2AC4, H4C1, HNRNPUL1, IGF2BP1, ITIH3, LIMS1, MAPRE1, MCM4, MESD, METAP2, NAA50, RAN, RPL12, RPL14, RPS18, ZFYVE28

Column: AN20758251-10-3-092.nxml--Gene_3
Genes (28): CAVIN1, CWC15, DEK, DHX15, DR1, FKBP3, HDLBP, HNRNPD, OLA1, PSME3, PTPN1, S100A11, S100A6, SARNP, SEC61G, SNRPF, SNU13, SRSF1, SRSF3, STK10, STK24, STMN1, TCEAL4, TOR1AIP1, TUBA1C, UBXN1, UBXN4, YARS1
